Gene lists read by software from the paper's tables and supplementary files (Rummagene). Names were converted to human gene symbols, whatever the organism studied; row order is not kept.

Genes (9): SLC7A9, SLC15A1, SLC7A7, TCEAL1, SLC1A5, SLC7A1, SLC6A19, SLC1A1, BCL2
Column: ajas-31-8-1325.nxml--Genes
Caption: Based on the findings shown in **Table 4**  Effects of spermine administration on amino acid transporters mRNA expressions in the spleen of piglets7 hConSLC1A1SLC1A5SLC7A1SLC7A7SLC7A9SLC6A19SLC15A1

Genes (7): SLC1A5, SLC6A19, SLC1A1, SLC7A9, SLC15A1, SLC7A7, SLC7A1
Column: ajas-31-8-1325.nxml--Items
Caption: Based on the findings shown in **Table 4**  Effects of spermine administration on amino acid transporters mRNA expressions in the spleen of piglets7 hConSLC1A1SLC1A5SLC7A1SLC7A7SLC7A9SLC6A19SLC15A1

Paper: PMC6043451
